Paper: PMC12753226
Gene lists read by software from the paper's tables and supplementary files (Rummagene). Names were converted to human gene symbols, whatever the organism studied; row order is not kept.

Column: mmc1.docx-1-Gene_Human
Genes (6): CD274 ERBB2 GAPDH ITGB4 NECTIN4 TACSTD2
